Paper: PMC7405896
Source: Rummagene, which extracts columns of genes from supplementary tables. Genes are given as human symbols even where the study used another organism, and not in the table's order.

Column: v1.xml-Table_1-Disorder
Genes (10): BTD, RPE65, HFE, SMN1, SERPINA1, FBN1, PCSK9, RET, ALDOB, SCN5A
